Paper: PMC5181591
Source: Rummagene, which extracts columns of genes from supplementary tables. Genes are given as human symbols even where the study used another organism, and not in the table's order.

Column: supp_ddw149_Supplementary_data_09052016.docx-0-gene
Caption: Supplementary Data
Genes (10): ARK2C ARL14EPL DGCR2 GABRB2 RBM7 SARS2 SNX15 STAB1 UBA7 VWA5B1

Column: supp_ddw149_Giunta_HMG_SupplementaryTable4.xlsx-common_RBM7_EXOSC8_norm-Gene_Symbol
Caption: Supplementary Data
Genes (44): CACNA1G CLEC12A CLEC2A DGAT2 GNAZ GRIA1 GSTM1 HOXC10 HOXC11 HOXC6 HOXC8 HOXC9 IGF2BP3 IL20RB KCNMB4 KIF26A KLHL3 L1TD1 MCTP2 NTNG1 OMD PCDH10 PDE4B PEG10 PILRB PITX1 PLEKHG5 PTGER2 RNF180 SFRP1 SLC14A1 SMIM43 SOX11 TBX5 TCEAL7 TCF21 TNFSF18 TSPAN2 UBL4B UCHL1 WNK3 ZMAT4 ZNF334 ZNF804A
